Source: Rummagene, which extracts columns of genes from supplementary tables. Genes are given as human symbols even where the study used another organism, and not in the table's order.

Genes (21): TPR, PRDX1, NCAM1, VAT1, SACM1L, ACSL5, TRAP1, PRDX6, MAP4, FARP1, MYO1C, HTRA1, ACTN1, ANXA6, HK1, ACTN4, CDC42, SEPTIN9, MCAM, COBL, EFHD2
Column: Data_Sheet_1.docx-1-4_h
Caption: quantified by a BSA kit (Beyotime). The concentrations of sample proteins were detailed in **Supplementary Table S1**  Click here for additional data file

Genes (34): TIMM44, VAMP7, PPIB, KIF5B, HSPA5, PDIA3, CALR, MCAM, ANXA1, COBL, USO1, ICAM1, VDAC1, IMMT, ACTN1, TRAP1, VAT1, PHB1, ALCAM, CTBP2, NUP98, P4HB, NPM1, NUCB1, ATP5PD, FAS, COPB1, HADHB, CD9, CUL3, DNM1L, NUP93, SACM1L, CAP1
Column: Data_Sheet_1.docx-1-8_h
Caption: quantified by a BSA kit (Beyotime). The concentrations of sample proteins were detailed in **Supplementary Table S1**  Click here for additional data file

Paper: PMC7358461
